Paper: PMC10362833
Gene lists read by software from the paper's tables and supplementary files (Rummagene). Names were converted to human gene symbols, whatever the organism studied; row order is not kept.

Column: IJPH-52-1225.pdf-1-Unnamed_0
Genes (8): MFAP4, TMOD1, FXYD6, GAPDH, RHOJ, CDC20, SPARCL1, COL14A1

Column: IJPH-52-1225.pdf-2-Genes
Genes (11): SPARCL1, FXYD6, COL14A1, MFAP4, TMOD1, BOC, CDC20, STON1, TIMP2, RHOJ, F13A1
